Paper: PMC8201839
Gene lists read by software from the paper's tables and supplementary files (Rummagene). Names were converted to human gene symbols, whatever the organism studied; row order is not kept.

Column: 40104_2021_Article_588.nxml--Gene; 40104_2021_588_MOESM1_ESM.docx-3-Gene
Caption: that regulate the development of adipose tissue in subcutaneous tissue is presented in Table **10**  Relative expression of genes regulating adipogenesis in subcutaneous adipose tissue of the steers born from dams supplemented with Ca salts of saturated/monounsaturated fatty acids (CON) or polyunsaturated fatty acids (PUFA) during late gestation1CON2C/EBPαC/EBPβZFP423FABP4PPARGPPARGC1ASCDFASNSREBP1ACACAADFP
Genes (9): ACACA, FABP4, FASN, PLIN2, PPARG, PPARGC1A, SCD, SREBF1, ZNF423

Column: 40104_2021_588_MOESM1_ESM.docx-1-Gene
Caption: The primers used for Quantitative PCR (qPCR) are listed in Supplemental Table **1**  Additional file 1: Supplemental Table 1. GenBank accession number, sequence and amplicon size of primers used for mRNA expression by qPCR. Supplemental Table 2. Sequencing results of PCR products of designed primer. Supplemental Table 3. qPCR performance of the genes analyzed in Longissimus muscle. Supplemental Table 4. qPCR performance of the genes analyzed in adipose tissue
Genes (7): ACACA, MYF6, MYH1, MYH2, MYH7, MYOD1, PAX7

Column: 40104_2021_588_MOESM1_ESM.docx-2-Gene
Genes (14): FABP4, GPAM, MEF2C, MYF5, MYF6, MYH1, MYH2, MYH7, MYOD1, MYOG, PAX7, PPARG, PPARGC1A, ZNF423
